Paper: PMC8042271 (part 7 of 8)
Source: Rummagene, which extracts columns of genes from supplementary tables. Genes are given as human symbols even where the study used another organism, and not in the table's order.

Column: Table_1.xlsx-CapillaryEndothelial_IPFvSSC-Unnamed_0
Caption: Click here for additional data file
Genes (1652): A4GALT AAK1 AARS1 ABCD4 ABCE1 ABHD5 ABI1 ABL2 ABLIM1 ABRACL ACADM ACAT1 ACIN1 ACKR1 ACLY ACO2 ACOT7 ACOT9 ACSL3 ACTA2 ACTN4 ACTR10 ACTR2 ACYP1 ADAM10 ADAM17 ADAM9 ADAMTS1 ADAMTS6 ADAMTS9 ADD3 ADGRE5 ADGRF5 ADGRG6 ADGRL2 ADGRL4 ADH5 ADM ADRB1 ADSS2 AFAP1L1 AFF1 AFF3 AGPAT1 AHR AIDA AK6 AKAP12 AKIP1 AKR1C3 AKT1 ALG13 ALOX5AP ANAPC15 ANKLE2 ANKRD10 ANKRD12 ANKRD17 ANKRD37 ANO6 ANP32A ANP32B ANP32E ANTXR1 ANTXR2 ANXA11 ANXA2 ANXA5 AOPEP AP1S1 AP3B1 AP3D1 APLNR APLP2 APMAP APOC1 APOE APOL1 APOL2 APOL3 APOL6 APOLD1 ARAP3 ARCN1 AREG ARFGAP3 ARHGAP23 ARHGAP29 ARHGAP31 ARHGAP4 ARHGAP5 ARHGEF10 ARHGEF12 ARHGEF15 ARHGEF3 ARID4A ARID4B ARID5A ARIH2 ARL1 ARL16 ARL5B ARL6IP4 ARL6IP5 ARL6IP6 ARL8B ARMCX3 ARMCX6 ARPC3 ARPC5 ARPP19 ARRDC1 ARRDC3 ASAH1 ASAP2 ASCC3 ASF1A ASNSD1 ASRGL1 ASS1 ASXL1 ATF3 ATF6B ATG12 ATG3 ATG4A ATL3 ATOH8 ATOX1 ATP11A ATP13A3 ATP1B3 ATP2A2 ATP2B4 ATP5F1E ATP5MC3 ATP5MF ATP6AP1 ATP6AP2 ATP6V0B ATP6V0E1 ATP6V1E1 ATP6V1F ATRAID ATRX ATXN2 ATXN3 AZIN1 B4GALT5 BAD BAG3 BATF2 BAZ1A BAZ2B BBC3 BCAM BCAP29 BCAP31 BCAR3 BCKDK BCL2L1 BCL6B BDP1 BEX3 BEX5 BIRC3 BIRC6 BLOC1S2 BLTP1 BLVRB BMP6 BMPR2 BMS1 BOD1 BOD1L1 BPGM BRD10 BRD2 BRI3 BRIX1 BRWD1 BSDC1 BSG BST2 BTBD10 BTBD7 BTF3L4 BTN3A2 BTNL9 BUD23 C11orf96 C15orf61 C19orf53 C1GALT1C1 C1QA C1QB C1R C22orf39 C5orf24 C6orf62 C6orf89 CAB39 CADPS2 CALCOCO2 CALCRL CALM1 CALU CAMSAP2 CAMTA1 CAND1 CANX CAP1 CAPN1 CAPRIN1 CARD19 CARD8 CASC3 CASKIN2 CASP7 CAST CASZ1 CAVIN1 CBR1 CBX3 CBX5 CCAR1 CCDC107 CCDC124 CCDC50 CCDC85B CCDC88A CCL18 CCL2 CCN1 CCN2 CCNC CCND1 CCNDBP1 CCNG1 CCNL2 CCNY CCPG1 CCT5 CCT6A CD109 CD14 CD151 CD164 CD274 CD320 CD34 CD40 CD44 CD46 CD52 CD55 CD58 CD74 CD9 CD93 CDC42BPA CDC42EP1 CDC42EP3 CDC50A CDH5 CDK12 CDK13 CDK17 CDK2AP2 CDKN1A CDKN1B CDS2 CEBPB CEBPD CEBPG CELF1 CENPB CEP170 CEP350 CHCHD1 CHD9 CHLSN CHMP1B CHMP2B CHMP4B CHP1 CHRAC1 CHSY1 CHTOP CISD1 CISD2 CITED4 CKLF CLCN3 CLDND1 CLEC2B CLEC4M CLIC2 CLIC3 CLIC4 CLIC5 CLINT1 CLIP1 CLK3 CLOCK CLPP CLTB CLTC CMAS CMC2 CMIP CNDP2 CNIH1 CNIH4 CNOT4 CNOT6L CNOT7 CNP COA5 COBLL1 COL4A1 COL4A2 COMMD2 COMMD5 COMMD8 COMTD1 COPB1 CORO1C COX14 COX7A1 COX7B CPD CPEB4 CPSF2 CREBRF CRIM1 CRYBG3 CSDE1 CSF3 CSNK1A1 CSNK1E CSNK1G3 CSNK2A1 CSRNP1 CSRP2 CST3 CSTB CTBP2 CTDNEP1 CTDSP1 CTNNA1 CTNNAL1 CTNND1 CTSB CTSD CTSH CTSL CTSZ CTTN CTTNBP2NL CUL5 CUTA CUX1 CWC15 CX3CL1 CXCL10 CXCL11 CXCL12 CXCL2 CXCL3 CYFIP1 CYLD CYTH2 DAAM1 DAB2 DAG1 DBN1 DBNL DCHS1 DCTN6 DCXR DDB2 DDOST DDX17 DDX21 DDX39A DDX39B DENND3 DENR DEPP1 DESI1 DESI2 DGCR6L DHPS DHX15 DIAPH1 DICER1 DLGAP4 DLL4 DNAJA1 DNAJB1 DNAJB12 DNAJB14 DNAJB4 DNAJC10 DNAJC4 DOCK4 DOCK6 DOCK9 DPM1 DPM3 DPP8 DPYSL2 DPYSL3 DRAP1 DST DUSP1 DUSP11 DUSP22 DUSP6 DYNC1H1 DYNC1LI1 DYNLRB1 DYNLT3 DYSF EBNA1BP2 ECE1 ECHDC1 ECHS1 EDN1 EEA1 EEF1E1 EFCAB14 EFNB1 EGFL7 EGR1 EHD2 EIF1AY EIF2AK1 EIF2S2 EIF2S3 EIF3B EIF3G EIF3H EIF4A3 EIF4EBP1 EIF4EBP2 EIF4G1 EIF4G2 EIF5 ELK3 ELK4 ELOB ELOVL1 EMC3 EMCN EML1 EMP1 ENAH ENDOD1 ENG EOGT EPC1 EPHA2 EPN1 EPN2 EPRS1 EPSTI1 ERAP2 ERBIN ERC1 ERG ERGIC1 ERGIC2 ERLEC1 ESM1 ESYT2 ETFA ETS1 EVA1B EVA1C EVI5 EXOC1 EXOC5 EXOC7 EXOSC1 F2RL3 F8 FABP4 FABP5 FADS1 FADS3 FAM107A FAM111A FAM114A1 FAM120A FAM162A FAM167B FAM204A FAM43A FAM50A FBH1 FBXO11 FBXO21 FBXO22 FCER1G FCHSD2 FDX1 FERMT3 FES FGD5 FHL1 FLI1 FLNA FLNB FN1 FNBP1 FNBP1L FNBP4 FNDC3A FNDC3B FNIP2 FOSL2 FOXP1 FRA10AC1 FRG1 FRMD4B FRY FRYL FSTL1 FSTL3 FTL FYRD1 G3BP2 GABARAPL1 GADD45B GADD45GIP1 GAPDH GATA2 GATAD2A GBE1 GBP1 GBP2 GBP3 GBP4 GCC2 GCH1 GDF15 GDI1 GET3 GGH GIT1 GJA5 GLO1 GLOD4 GLRX GLRX2 GLS GLUD1 GLYR1 GMPR2 GNAQ GNAS GNB4 GNG11 GOLGB1 GOLIM4 GOLT1B GPATCH2L GPATCH8 GPIHBP1 GPN3 GPR146 GPX3 GPX4 GRAMD1A GRINA GRPEL1 GRSF1 GSK3B GSN GSTO1 GTF2E2 GTF2F1 GYPC H1-0 H1-2 H2AJ H2AZ1 H3-3B HACD3 HAPLN3 HAPSTR1 HBP1 HCFC1R1 HDAC7 HDGF HDGFL3 HEBP2 HECA HECW2 HELZ2 HHEX HIF3A HIGD2A HIKESHI HINT2 HIP1 HLA-A HLA-B HLA-DMA HLA-DPA1 HLA-DPB1 HLA-DQA1 HLA-DQB1 HLA-DRA HLA-DRB1 HLA-DRB5 HM13 HMGA1 HMGB2 HMOX2 HNRNPA0 HNRNPAB HNRNPF HNRNPR HNRNPU HOOK3 HP1BP3 HPGD HPRT1 HSD17B10 HSD17B4 HSF1 HSPA1A HSPB8 HTATIP2 HTATSF1 HUWE1 IAH1 IARS1 IARS2 ICAM1 ID2 ID3 IDH3G IDO1 IDS IER3 IER3IP1 IER5 IFI27L2 IFI35 IFI44 IFI44L IFIH1 IFIT2 IFIT3 IFNAR1 IFNAR2 IFNGR2 IFRD1 IFT43 IK IL13RA1 IL15RA IL18R1 IL32 IL33 IL33R IL3RA IL6 IL6ST ILF3 ILRUN IMMT INO80C INSIG1 IPO7 IQGAP1 IRAK3 IRF1 IRF2 IRF2BPL IRF7 ISCA1 ISG20 ISOC2 IST1 ITGA1 ITGA10 ITGA2 ITGA3 ITGA6 ITGAV ITGB1 ITGB1BP1 ITPRID2 ITPRIP IVNS1ABP JADE1 JAG1 JAM2 JAM3 JCAD JKAMP JOSD1 JUN JUNB KAT6A KBTBD2 KCMF1 KCNN2 KCTD12 KCTD20 KDELR2 KDM2A KDM5A KDM6B KDR KDSR KEAP1 KGD4 KIAA0040 KIAA1217 KIDINS220 KIF13A KIF1B KIFBP KITLG KLC1 KLF11 KLF7 KLHDC2 KMT2A KMT2C KPNA3 KPNA4 KRR1 KXD1 LACTB LAMA4 LAMP2 LAP3 LAPTM5 LARP6 LARS1 LBR LDHA LDHB LDLR LEPROT LEPROTL1 LGALS1 LGALS3 LGALS8 LGALS9 LIMA1 LIMK2 LIMS2 LIPA LMBRD1 LMNA LMO2 LMO7 LONP2 LPAR6 LPP LRCH1 LRMDA LRP10 LRRC32 LRRFIP1 LSM14A LSM4 LSM5 LTA4H LUC7L2 LY96 LYAR LYL1 LYPLA1 LYZ MACF1 MACROH2A1 MAD2L2 MAFF MAFG MAFK MAGEH1 MAGI1 MALSU1 MAOA MAP2K1 MAP2K3 MAP3K13 MAP3K2 MAP4 MAP4K4 MAP4K5 MAP7D1 MAPKAP1 MAPKAPK2 MAPRE2 MARCKSL1 MAT2B MBNL1 MBNL2 MBTPS1 MCAM MCC MCFD2 MCUR1 MDH1 MDK MDM2 MEAF6 MECP2 MED29 MED31 MEF2A MEF2C METTL26 METTL5 MFNG MGP MGST3 MIA3 MICOS13 MIDEAS MIEN1 MIF MIMS2 MKLN1 MKRN1 MLKL MLLT1 MLLT6 MLX MMP24OS MOB4 MORF4L2 MPC1 MPC2 MPDZ MPG MPHOSPH10 MPZL1 MRPL15 MRPL17 MRPL19 MRPL22 MRPL23 MRPL28 MRPL36 MRPL37 MRPL39 MRPL41 MRPL42 MRPL52 MRPL55 MRPL9 MRPS10 MRPS11 MRPS12 MRPS15 MRPS16 MRPS18A MRPS18C MRPS28 MRPS34 MRTFB MSL1 MSN MSRB3 MT-ND4L MT1A MT1E MT1M MT1X MT2A MTDH MTHFD2 MTLN MTPN MVP MX1 MXD4 MXRA7 MYC MYCBP2 MYCT1 MYDGF MYH9 MYL12A MYL6B MYL9 MYO10 MYZAP MZT2A N4BP2L2 N4BP3 NAA38 NAA50 NAE1 NAGK NAMPT NANS NAP1L4 NAPRT NARS1 NCK1 NCKAP1 NCKAP5 NCOA3 NCOA4 NCOA7 NDEL1 NDFIP2 NDRG1 NDRG4 NDUFA13 NDUFA2 NDUFA6 NDUFAF4 NDUFB3 NDUFB7 NDUFC1 NDUFS2 NDUFS6 NDUFS8 NDUFV3 NEDD4L NEDD8 NEK7 NES NEU1 NFAT5 NFE2L1 NFIC NFKB1 NFKB2 NFKBIA NFU1 NGDN NHLRC2 NIBAN2 NIFK NIN NINJ1 NIPSNAP3A NKAP NKTR NME1 NME4 NMI NMRK1 NNMT NONO NOP53 NOP56 NOSIP NOTCH1 NOVA2 NPEPPS NQO1 NQO2 NR3C1 NR4A1 NRN1 NRP1 NSD3 NSL1 NT5C NT5E NTHL1 NTRK2 NUAK2 NUB1 NUBP2 NUDT21 NUMA1 NUMB OAS1 OAS3 OAT OCIAD2 ODF2L OGA OGT ORMDL2 OSBPL8 OSTF1 OTUB1 PABPC4 PAFAH1B2 PAIP1 PAK2 PAK4 PALMD PAM PANK3 PAPSS2 PARP14 PARVB PAWR PBDC1 PCBD1 PCDH1 PCDH12 PCDH17 PCGF2 PCID2 PCM1 PCMTD1 PCNA PCNP PCTP PDCD10 PDCD2 PDCD6IP PDCL PDGFB PDIA4 PDK4 PDLIM1 PDLIM5 PDLIM7 PDS5A PDS5B PEDS1 PFDN2 PFDN6 PGRMC2 PHACTR2 PHAX PHF20L1 PHF3 PHIP PHKB PHLDA1 PHLDA2 PHLDA3 PICALM PIEZO1 PIGP PIGT PIK3C2A PIK3IP1 PIN4 PIP5K1C PJA2 PKM PKN1 PKN2 PKN3 PKP1 PLA1A PLAAT4 PLAT PLD3 PLEC PLEKHA1 PLOD1 PLOD3 PLP2 PLS3 PLSCR1 PLSCR4 PLVAP PLXNA2 PLXND1 PML PMPCB PNP PNRC1 PNRC2 PODXL POGZ POLE4 POLR1H POLR2E POLR2F POLR2J POLR2L PON2 POP4 PPA2 PPCS PPDPF PPIC PPM1A PPM1F PPP1CA PPP1R10 PPP1R12A PPP1R14A PPP1R7 PPP2CA PPP2CB PPP2R2A PPP2R5A PPP2R5C PPP2R5E PPP4R3A PPP4R3B PPP6C PPP6R3 PPT1 PRDM1 PRDX3 PRDX4 PRELID3B PREX1 PRKAA1 PRKAR1A PRKD2 PRKDC PRKX PRMT2 PRNP PRP4K PRPF6 PRR14 PRRC2B PRSS23 PSAP PSMA7 PSMB6 PSMB7 PSMB8 PSMB9 PSMC1 PSMD10 PSME3 PSME3IP1 PSME4 PSMF1 PTBP3 PTGDS PTK2 PTMS PTP4A2 PTPN11 PTPN12 PTPN14 PTPRA PTPRG PTPRM PTTG1IP PUM1 PUM2 PURA PURB PWP1 PYCARD PYCR2 PYM1 QDPR QKI RAB14 RAB1B RAB21 RAB27A RAB32 RAB3GAP1 RAF1 RAI14 RAI2 RALA RANBP2 RAP1A RAPGEF1 RAPGEF5 RAPH1 RARA RASGRP3 RASSF8 RB1 RB1CC1 RBCK1 RBM17 RBM42 RBM7 RBM8A RBMX2 RCAN1 RECQL REEP3 REEP5 REL RELA RELB RER1 RERE RESF1 REV3L REX1BD REXO2 RGS12 RGS3 RGS5 RGS9 RHOJ RIN2 RING1 RIOK3 RIPK2 RND1 RND3 RNF11 RNF114 RNF130 RNF19A RNF5 RNH1 ROBO4 ROCK2 RPAIN RPF2 RPL10A RPL12 RPL17 RPL26L1 RPL3 RPS27L RPS3A RPS4X RPS4Y1 RPS6KA3 RRP15 RRP7A RSBN1L RSRC2 RSU1 RTL8A RTN3 RYBP S100A11 S100A3 S100A6 S1PR1 SAFB SAMD4A SAMD8 SAMD9L SAMHD1 SAP30BP SAR1B SARAF SAT2 SCAMP1 SCAMP3 SCCPDH SCFD1 SCGB1A1 SCGB3A1 SCPEP1 SDF2L1 SDHA SEC14L1 SECISBP2L SEL1L SELENON SEMA3F SEMA3G SEMA6A SEPHS2 SERINC1 SERPINB1 SERPINB6 SERPING1 SERTAD1 SETD5 SETX SF3B1 SF3B2 SF3B4 SFTPA1 SFTPA2 SFTPB SFTPC SGK1 SH2B3 SH3BGRL SH3BGRL3 SH3BP4 SH3D19 SHE SHFL SHROOM4 SIPA1L2 SKA2 SKAP2 SKI SKIC3 SKIL SLAIN2 SLC12A2 SLC16A3 SLC25A24 SLC25A25 SLC25A37 SLC2A3 SLC30A7 SLC35A3 SLC35F6 SLC38A2 SLC3A2 SLC44A1 SLC44A2 SLC6A4 SLC6A6 SLC75A1 SLCO4A1 SLFN5 SLIRP SLK SLU7 SMAD2 SMAD5 SMAD6 SMAD7 SMARCA2 SMARCB1 SMC1A SMC3 SMC4 SMG1 SMIM15 SMIM29 SMIM7 SMNDC1 SMPD1 SMS SMURF2 SNAI1 SNAP29 SNRK SNRNP200 SNRNP40 SNRNP70 SNRPD3 SNW1 SNX17 SNX2 SNX4 SNX9 SOCS2 SOCS3 SOD2 SORBS1 SORBS2 SOX4 SP100 SP110 SPAG9 SPARC SPATS2L SPCS2 SPCS3 SPNS1 SPOCK2 SPRY1 SPSB3 SPTAN1 SPTBN1 SPTLC1 SPTLC2 SQSTM1 SRD5A3 SRM SRP54 SRP72 SRPK2 SRPRB SRSF3 SSH1 SSH2 SSR1 SSR3 SSU72 ST13 ST3GAL1 STAG2 STARD3 STARD3NL STARD4 STARD7 STAT3 STAT6 STC2 STIP1 STK24 STK4 STRAP STRN3 STT3B STX11 STX12 STX5 STX7 STXBP3 SUCLG2 SUGT1 SUMF2 SUMO3 SUPT16H SUPT4H1 SUSD6 SVIL SYAP1 SYNE1 SYNE2 SYNPO SYT11 TADA3 TAF15 TAF3 TAGLN TALDO1 TANC1 TAOK1 TAP1 TAP2 TAPBP TARS1 TBC1D1 TBC1D9 TBK1 TBL1XR1 TBX2 TCEAL4 TCEAL8 TCEAL9 TCF4 TCIM TEAD2 TECR TERF2IP TFG TFPI TFPI2 TGFBR2 TGFBR3 TGM2 THSD4 TIA1 TICAM1 TIE1 TIFA TIMM50 TIMM8B TIMP3 TJP1 TKT TLE3 TLE4 TLN1 TM2D1 TM2D2 TM4SF18 TM9SF2 TM9SF3 TMED5 TMED7 TMEM100 TMEM101 TMEM11 TMEM123 TMEM126B TMEM147 TMEM167A TMEM167B TMEM18 TMEM183A TMEM184B TMEM223 TMEM243 TMEM245 TMEM258 TMEM43 TMEM47 TMEM70 TMOD3 TMTC1 TMX1 TNFAIP1 TNFAIP2 TNFAIP3 TNFRSF12A TNFRSF1A TNFRSF4 TNIP1 TNKS2 TNPO1 TNS1 TNXB TOMM20 TOMM40 TOMM5 TOP1 TOR1AIP2 TOX2 TPD52L2 TPM4 TPP1 TRA2A TRAK1 TRAM1 TRAPPC2L TRIAP1 TRIM22 TRIM28 TRIM47 TRIM69 TRIO TRIP10 TRIP11 TRIP12 TSC22D1 TSC22D2 TSC22D3 TSEN34 TSFM TSHZ2 TSNAX TSPAN12 TSPAN14 TSPAN4 TSPYL1 TTC19 TTC28 TTC3 TUBA1A TUBG1 TWF2 TXNIP TXNRD1 TYMP TYROBP UACA UBA6 UBALD2 UBE2A UBE2D1 UBE2H UBE2L6 UBE2R2 UBE2Z UBL3 UBR4 UCHL3 UFM1 UGP2 UHMK1 UNC45A UNC50 UQCC3 UQCR10 UQCR11 UQCRC1 UQCRQ URM1 UROD USO1 USP12 USP16 USP22 USP33 USP34 USP47 USP53 USP7 USP8 UTRN VAT1 VCL VDAC1 VDAC2 VEZF1 VEZT VKORC1 VMA21 VMP1 VOPP1 VPS13C VPS25 VPS29 VPS35 VPS37B VPS72 VSIR VTI1B WARS1 WBP11 WDFY1 WDR1 WDR13 WDR26 WDR33 WDR45B WDR82 WIPF2 WWC3 WWTR1 XAF1 XBP1 XIAP XPC XPO1 XPOT XRN2 XTBD1 YARS1 YBX3 YES1 YIF1A YIF1B YJU2B YTHDF2 YWHAG YWHAZ ZBTB38 ZBTB4 ZC3H12A ZC3H13 ZC3H7A ZC3HAV1 ZDHHC20 ZEB1 ZEB2 ZFAND5 ZFHX3 ZFP36 ZFR ZKSCAN1 ZMAT2 ZMAT3 ZMPSTE24 ZMYND11 ZNF292 ZNF331 ZNF580 ZNF593 ZNF638 ZNF644 ZNF800 ZNFX1 ZRANB2 ZSWIM6 ZYX

Column: Table_1.xlsx-PeribronchialEndoth_IPVvSSC-Unnamed_0
Caption: Click here for additional data file
Genes (1643): AARS1 AASDHPPT ABCB1 ABCE1 ABCG2 ABI1 ABI2 ABI3 ABL1 ACADM ACIN1 ACLY ACSL4 ACTB ACTL6A ACTN1 ACTR10 ACTR2 ACTR6 ADAM10 ADAM23 ADAMTS1 ADAMTSL1 ADAR ADARB1 ADCY4 ADGRF5 ADGRL4 ADM ADRM1 ADSS2 AEN AFAP1 AFAP1L1 AFTPH AGFG1 AGO2 AGPAT5 AGRN AGTRAP AHCTF1 AHNAK AHNAK2 AIG1 AIMP2 AK4 AKAP11 AKAP12 AKAP8 AKT1S1 ALG13 ALG2 ALPL AMOTL1 ANAPC10 ANGPT2 ANGPTL4 ANKH ANKIB1 ANKLE2 ANKRD10 ANKRD37 ANO6 ANP32A ANP32E ANXA11 ANXA2R ANXA4 AOPEP AP1M1 AP1S2 AP2A2 AP2B1 AP2S1 AP3B1 APBB2 APC APH1B APOC1 APOD APOE APOL1 APOL2 APOL3 APOL6 APOLD1 ARAP2 ARCN1 AREG ARF4 ARFGEF1 ARFIP1 ARGLU1 ARHGAP18 ARHGAP21 ARHGAP23 ARHGEF1 ARHGEF12 ARHGEF3 ARHGEF7 ARL1 ARL13B ARL14EP ARMC1 ARMC5 ASAP2 ASCC3 ASPH ASRGL1 ASXL1 ATAD1 ATF3 ATF7 ATG4A ATL3 ATM ATOH8 ATP10D ATP11A ATP11C ATP13A3 ATP2B1 ATP6AP1 ATP6AP2 ATP8B1 ATRX ATXN7L3B AZIN1 B3GALT6 B3GAT3 B3GNT5 B4GALT7 BAALC BACE2 BAG3 BAG5 BATF2 BATF3 BAZ1B BAZ2B BCAP29 BCAR1 BCAR3 BCCIP BCL2L1 BCL3 BCLAF1 BCR BDKRB2 BEX5 BIRC2 BIRC3 BIRC6 BLOC1S4 BLTP1 BMPR2 BMS1 BNIP2 BPIFB1 BRD10 BRD3 BRI3 BROX BST2 BTBD10 BTG1 BTN2A1 BYSL BZW1 C15orf40 C1QA C1QB C1R C1orf115 C1orf174 C1orf35 C2orf76 C5orf24 C9orf40 C9orf78 CADM3 CALCRL CALHM2 CAMSAP2 CAND1 CANX CAP1 CAPN2 CAPRIN1 CARD16 CARD19 CARD8 CASKIN2 CASP1 CASP3 CASP7 CASP8AP2 CAST CBFB CBL CBLB CBR3 CBX5 CCDC12 CCDC137 CCDC14 CCDC178 CCDC3 CCDC68 CCDC71L CCDC85C CCDC88A CCL18 CCN1 CCN2 CCND1 CCND2 CCNDBP1 CCNL2 CCNT1 CCPG1 CD14 CD164 CD274 CD2AP CD302 CD320 CD34 CD40 CD46 CD52 CD55 CD58 CD79B CD9 CD93 CDA CDC16 CDC27 CDC42BPA CDC42BPB CDC42EP1 CDC42EP2 CDC42EP3 CDC42EP5 CDC50A CDH5 CDIP1 CDK10 CDK17 CDS2 CEBPB CEBPD CENPC CEP104 CEP112 CEP170 CEP290 CEP350 CEP68 CETN2 CFAP68 CFAP97 CGAS CHD1 CHD8 CHM CHN1 CHRAC1 CHSY1 CIAO1 CIITA CITED4 CLCN3 CLDN11 CLDND1 CLEC1A CLEC2B CLIC4 CLINT1 CLK4 CLOCK CLPTM1 CLPX CLSTN1 CLTC CMTM6 CMTM8 CNDP2 CNKSR3 CNN2 CNN3 CNOT6L CNOT8 CNP CNST CNTNAP3B COL15A1 COL21A1 COL4A1 COL4A2 COMMD10 COMMD2 COMTD1 COPB1 COPS2 COPS4 COPS6 COPS7A CORO1B CPE CPEB4 CPNE3 CPSF2 CPT1A CPVL CRCP CREB3L2 CRIM1 CRYBG3 CSGALNACT1 CSNK1D CSNK1E CSNK1G3 CSRP1 CTBP2 CTCF CTDSP2 CTNNAL1 CTR9 CTSB CTSC CTSD CTTNBP2NL CUL4A CUL5 CXCL1 CXCL10 CXCL11 CXCL12 CXCL2 CXCL3 CXCL8 CXXC5 CYGB CYP1B1 CYP27A1 CYRIB CYSLTR1 CYTL1 DAAM1 DAB2 DBN1 DCAF13 DCK DCTPP1 DDB2 DDIT4 DDX17 DDX27 DDX39B DDX3X DDX3Y DDX42 DDX5 DDX50 DDX56 DELE1 DENND4A DEPP1 DERA DGKE DGKZ DHX38 DIAPH1 DIAPH2 DIDO1 DIPK2A DIPK2B DKC1 DLC1 DLL1 DMXL1 DNAAF2 DNAJA2 DNAJB1 DNAJB12 DNAJC10 DNAJC21 DNAJC3 DNAJC9 DNASE1L3 DNM1L DNM2 DNM3 DNMT1 DNTTIP1 DOCK1 DOCK4 DPM2 DST DTX3L DUSP1 DUSP22 DUSP4 DUSP5 DYNC1LI1 DYRK4 DYSF E2F4 ECD ECHDC2 ECPAS EEA1 EEF2K EFCAB14 EFNA1 EFNB2 EFR3A EFTUD2 EGFL7 EGLN3 EHBP1 EHBP1L1 EHD2 EIF1AY EIF2A EIF2AK1 EIF2B1 EIF3A EIF4G2 EIF4G3 ELK3 ELK4 ELOVL1 ELOVL7 ELP5 EMCN EMP1 EMP2 ENAH ENDOD1 ENG ENTPD1 ENTREP3 EOGT EPHA2 EPRS1 EPS8 EPSTI1 ERAP2 ERC1 ERLEC1 ERRFI1 ESAM ESCO1 ESR2 ESYT1 ETF1 ETFA ETS1 ETS2 ETV7 EVI5 EXOC1 EXOC3 EXOC5 EXOC6 EXOSC6 EZR FABP4 FABP5 FAM168B FAM234A FAM53C FAR1 FAR2 FARSA FBH1 FBLN2 FBXO11 FBXO22 FBXO3 FBXO31 FBXW11 FBXW2 FBXW7 FCER1G FCHO2 FCN3 FER FGD6 FHL1 FIP1L1 FKBP11 FLI1 FLNA FLT1 FMR1 FN1 FNBP1 FNBP4 FNDC4 FNIP1 FOS FOSL1 FOXF1 FOXK1 FRMD8 FRY FRYL FSTL1 FSTL3 FTSJ3 FUBP1 FXN FZD6 G0S2 G3BP1 G3BP2 GAK GALNT1 GALNT15 GALNT18 GAN GARRE1 GASK1B GATA2 GBE1 GBP1 GBP2 GBP3 GBP4 GBP7 GCC2 GCH1 GCHFR GGA1 GGT5 GIGYF2 GIMAP1 GIMAP2 GIMAP7 GLA GLCE GLOD4 GLRX5 GLUD1 GNA14 GNAI1 GNG12 GNL1 GNPNAT1 GNPTG GOLGA3 GOLGA5 GOLIM4 GOLM2 GON7 GORASP2 GPALPP1 GPATCH2L GPCPD1 GPIHBP1 GPM6A GPR146 GPR4 GPR68 GPX3 GRK5 GSKIP GTF2B GTF2F1 GTF2H1 GTF2I GTPBP6 GYPC H1-10 H4C3 HACD2 HACD3 HAPLN3 HAS2 HAT1 HAUS2 HBB HBS1L HDAC1 HDAC2 HDDC2 HDGFL3 HDHD5 HECTD1 HEG1 HELZ2 HERC1 HERPUD1 HES1 HGSNAT HHEX HIGD1A HILPDA HIPK3 HLA-B HLA-C HLA-DMB HLA-DPA1 HLA-DPB1 HLA-DQA1 HLA-DQB1 HLA-DRA HLA-DRB5 HLF HLX HMBOX1 HMGA1 HNRNPAB HNRNPDL HNRNPL HNRNPR HNRNPU HNRNPUL2 HOXA5 HP1BP3 HPCAL1 HSD17B12 HSD3B7 HSPA1A HSPB8 HSPBP1 HTATSF1 HUWE1 HYCC2 IBTK ICA1 ID1 ID3 IDS IER3 IER3IP1 IFI27L2 IFI35 IFI44 IFI44L IFIH1 IFIT1 IFIT2 IFIT3 IFIT5 IFITM1 IFNAR1 IFT27 IFT43 IGF2R IGFBP3 IK IL13RA1 IL15 IL15RA IL18BP IL32 ILK ILKAP IMPA1 INHBB INO80C INO80E INPP1 IPO7 IQGAP1 IRAK4 IRF1 IRF2 IRF2BPL IRF9 ISG15 ISG20 ITFG1 ITGA1 ITGA6 ITGB1 ITGB1BP1 ITGB3BP ITM2A ITM2B ITPKC ITPR1 ITPR2 ITPRID2 ITSN2 IVNS1ABP IWS1 JAG2 JAK1 JCAD JKAMP JMJD6 JOSD1 JUND KAT2A KAT6A KBTBD2 KCTD10 KCTD20 KDM5A KDR KEAP1 KIF13A KIF2A KIFBP KIFC3 KLC1 KLF10 KLF11 KLF13 KLF2 KLF3 KLF6 KLHDC2 KLHL2 KLHL42 KMT2C KMT5B KPNA1 KRABD5 KRIT1 KRT18 KTN1 KXD1 LAMA4 LAMB1 LAMP2 LAMTOR3 LAP3 LAPTM4B LAPTM5 LARP4 LARP4B LATS2 LBH LBR LCN6 LCN8 LCORL LDLRAD3 LEF1 LEPR LEPROT LGALS3 LGMN LIMA1 LIMCH1 LIMS1 LIPA LMBRD1 LMO4 LNPEP LPCAT2 LPCAT4 LPGAT1 LRIG3 LRPAP1 LRRC47 LRRC8C LRRFIP1 LSM14A LTBP3 LTN1 LTV1 LUZP1 LYN LYRM2 LYSMD2 LYST LYVE1 LYZ MACF1 MACO1 MAFF MAGEH1 MAGI1 MAK16 MALL MALT1 MAN1A1 MANBAL MANSC1 MAP3K2 MAP3K20 MAP3K6 MAP4K5 MAP7D3 MAPK8 MBNL1 MBOAT2 MBTPS1 MCFD2 MCUB MDFI MDFIC ME2 MEAF6 MED13 MED19 MED24 MED30 MED31 MED8 MEF2A MEOX1 MEPCE METTL15 METTL21A METTL3 MFAP1 MFGE8 MFSD1 MFSD6 MGAT2 MGP MIA2 MIA3 MICAL3 MICU2 MIER2 MIF MIMS2 MINDY3 MIS18BP1 MITD1 MKNK2 MLEC MLLT6 MMGT1 MMP24OS MMRN1 MNAT1 MOB4 MORC3 MORF4L2 MPDZ MPHOSPH6 MPP1 MPZL2 MRPL23 MRPL36 MRPL48 MRPL50 MRPS22 MRPS35 MRTFB MSH6 MSL3 MSMO1 MSRB2 MSRB3 MT-ND4L MT-ND5 MT-ND6 MT1A MT1E MT1M MT2A MTERF4 MTHFD2 MTMR12 MTMR2 MTMR6 MTMR9 MTURN MTUS1 MTX1 MX1 MXRA7 MYBBP1A MYCT1 MYL9 MYLIP MYNN MYO5A MYO5C MYO6 MYO9A MYOF MYRIP MZT1 NAB1 NABP1 NACA2 NAP1L4 NAPRT NARS1 NAV1 NBEAL1 NBL1 NBR1 NCOR2 NCSTN NDFIP1 NDN NDRG2 NDUFA6 NDUFAF4 NEDD4 NELFCD NES NF1 NFATC2 NFKBIZ NHSL2 NIBAN2 NICOL1 NID1 NIFK NIN NIPBL NIPSNAP3A NLK NLRC5 NLRP1 NMD3 NMI NNMT NOL11 NOL4L NOLC1 NOP14 NOP16 NOPCHAP1 NOTCH1 NPAT NQO1 NR5A2 NRAS NRGN NRP1 NRP2 NSRP1 NSUN2 NT5E NTN4 NUCLEOLIN NUDCD1 NUDT16 NUDT2 NUDT22 NUDT9 NUMA1 NUP153 NUP42 NUP50 NUP58 NUP62 NUP98 NUS1 NXPE3 OAF OAS1 OAS2 OAS3 ODC1 ODF2L OGT OPA1 OSBPL1A OSBPL8 OXCT1 OXR1 OXSR1 P3H2 PACS2 PAFAH1B1 PAK1IP1 PAK2 PAK4 PALM PAM PARP12 PARP14 PARP4 PBRM1 PBX1 PCGF2 PCMTD2 PCNA PCYOX1 PDCD10 PDCD6IP PDCL PDE10A PDE8A PDIA4 PDIA5 PDK4 PDLIM4 PDLIM5 PDS5A PDS5B PDZD8 PEDS1 PELI1 PELO PEMT PERP PGM2L1 PHACTR2 PHF10 PHF20L1 PHF3 PHF6 PHKB PHLDA3 PIAS2 PIBF1 PICALM PIGK PIK3C3 PIK3R1 PIK3R3 PIM1 PIM3 PIP5K1C PKD2 PKN2 PKP4 PLAAT4 PLAT PLAUR PLEC PLEKHG1 PLEKHO2 PLPP5 PLS3 PLSCR4 PLVAP PLXNA2 PLXNB2 PLXND1 PML PMPCA PNO1 PNPLA8 PNPT1 PODXL POGK POLK POSTN PPAN PPFIA1 PPHLN1 PPIL4 PPIP5K2 PPM1F PPP1R13B PPP1R16B PPP2R1B PPP2R5B PPP2R5C PPP4R1 PPP4R3A PPP4R3B PPP5C PPWD1 PRCC PRCP PRDM1 PREX2 PRKAA1 PRKAG2 PRKAR1A PRKCI PRKDC PRNP PROS1 PRPF6 PRPS1 PRPS2 PRRC2B PRRG1 PRXL2A PRXL2C PSIP1 PSMA3 PSMB8 PSMB9 PSMD12 PSME2 PSME3IP1 PSME4 PTAFR PTGDS PTGS2 PTPA PTPN11 PTPN14 PTPN2 PTPRG PTTG1IP PUM2 PURB PUS7L QSER1 QTRT2 R3HCC1 R3HDM4 RAB14 RAB3GAP1 RAB6A RAB8A RAB8B RABEP1 RAD1 RAI14 RAI2 RAMAC RANBP2 RAP1A RAPGEF2 RAPGEF5 RAPH1 RARA RASA1 RASA4 RASGRF2 RASGRP3 RASSF9 RB1 RBBP7 RBCK1 RBL2 RBM10 RBM12 RBM17 RBM28 RBM3 RBM33 RBM42 RCC1L RDH14 RECQL RELL1 RESF1 REST REV3L RFLNB RFTN1 RFTN2 RFX3 RGS12 RGS2 RGS3 RHBDF2 RHEB RIGI RIOK3 RIOX2 RIPK2 RLIG1 RMP64 RNASEH2B RND1 RNF11 RNF114 RNF125 RNF13 RNF130 RNF145 RNF146 RNF19A RNF19B RNF213 RNF216 RNF4 RNF41 RNF6 RNF8 ROBO4 ROCK2 RORA RPA2 RPAP2 RPF1 RPL14 RPL5 RPS26 RPS3A RPS4Y1 RRAGC RRBP1 RREB1 RRN3 RRP1 RRP15 RRP7A RSU1 RTL8B RTN3 RTP4 RUFY3 RWDD4 S100A4 SAE1 SAFB SAMD8 SAMD9L SAMHD1 SASH1 SAV1 SBF2 SBNO1 SBNO2 SCAMP1 SCFD1 SCGB1A1 SCOC SCP2 SCPEP1 SCRN2 SDHA SDHAF2 SEC22B SEC23IP SEC24D SEC31A SECISBP2L SEL1L SELE SELENOF SELENOW SELP SEMA4A SEMA6A SENP5 SENP6 SERPINB1 SERPINB9 SERPINF2 SERPING1 SERPINH1 SESN3 SESTD1 SETD2 SETD3 SETD7 SETX SF3A3 SF3B1 SFT2D1 SFTPB SFTPC SH2B2 SH2B3 SH2D3C SH3BGRL2 SH3D19 SH3KBP1 SHE SHFL SHMT2 SHOC2 SHROOM4 SIAH2 SIKE1 SIN3B SIRPA SKIC3 SKIL SLAIN2 SLBP SLC12A2 SLC16A3 SLC16A7 SLC20A1 SLC25A24 SLC25A28 SLC25A29 SLC25A36 SLC25A46 SLC26A2 SLC29A1 SLC30A9 SLC35A3 SLC35A4 SLC35H1 SLC36A4 SLC38A1 SLC38A10 SLC38A2 SLC39A10 SLC39A14 SLC40A1 SLC43A3 SLC44A1 SLC48A1 SLC4A7 SLC52A2 SLC66A2 SLC6A6 SLC7A1 SLC9D1 SLF2 SLFN11 SLFN5 SLK SLPI SMAD2 SMAD5 SMAD7 SMAD9 SMARCA1 SMARCA2 SMARCA5 SMARCC1 SMARCC2 SMC1A SMC3 SMC4 SMC5 SMC6 SMCHD1 SMS SMTN SNAP25 SNRK SNTB2 SNX14 SNX4 SOCS1 SOCS4 SOCS5 SOS1 SP1 SP110 SPAG9 SPARC SPATA13 SPATC1L SPEN SPIN1 SPP1 SPRED1 SPRING1 SPTBN1 SPTLC1 SPTY2D1 SQLE SRGAP1 SRGAP2 SRGAP2C SRP54 SRP9 SRPRA SRRM1 SSBP2 SSBP3 SSR1 ST3GAL1 ST3GAL2 ST6GALNAC4 STAG2 STARD10 STARD4 STAT1 STAT5B STAU1 STIM2 STK17A STK24 STK38L STMN1 STRN STRN3 STX11 STX3 STXBP3 SUGP2 SUPT16H SUPT20H SUZ12 SVBP SWAP70 SYAP1 SYCE1L SYNE2 SYNGR2 SYNJ2 SYT15 TACR1 TACSTD2 TAF1 TAF13 TAF1B TAF2 TAF3 TAGLN TAMALIN TANC1 TAOK1 TAP1 TAP2 TASOR TAX1BP1 TBC1D23 TBC1D4 TBC1D9 TBC1D9B TCEA1 TCEAL4 TCEAL8 TCIRG1 TCOF1 TEAD1 TEK TEN1 TENT2 TFAM TFB2M TGFB1 TGFB1I1 TGFBR2 TGFBR3 TGIF1 TGS1 THBD THBS1 TIAM1 TIMM17B TIMP2 TINAGL1 TIPARP TIPRL TJP1 TLE3 TLK1 TLN1 TM4SF18 TM9SF3 TMA16 TMED5 TMEM131 TMEM140 TMEM150A TMEM150C TMEM181 TMEM184B TMEM192 TMEM204 TMEM223 TMEM243 TMEM245 TMEM43 TMEM50B TMEM54 TMEM60 TMEM70 TMF1 TMOD3 TMX3 TNFAIP2 TNFRSF12A TNFRSF4 TNFSF10 TNFSF12 TNKS2 TNPO1 TNS2 TNXB TOB1 TOMM40 TOMM70 TOP2B TOPORS TOR1A TP53I13 TPBG TPD52 TPM3 TPM4 TPT1 TRAFD1 TRAPPC12 TRAPPC6A TRIAP1 TRIM13 TRIM16 TRIM22 TRIM25 TRIM33 TRIM47 TRIM56 TRIM69 TRIO TRIP11 TRIP12 TRMT10C TRNT1 TRUB2 TSC22D3 TSN TSNAX TSPAN12 TSPAN18 TSPAN4 TSPYL2 TTC14 TTC3 TTF1 TUBA4A TUBB6 TUBG1 TULP4 TUT4 TUT7 TWF1 TXLNA TYMP TYROBP TZMP1 U2SURP UACA UAP1 UBA3 UBAP2L UBE2G1 UBE2J1 UBE2L6 UBE2Q2 UBE2V2 UBE3A UBE4A UBLCP1 UBN1 UBQLN2 UBR1 UBR3 UBR4 UBR5 UBTD1 UCHL5 UFL1 UGDH UGGT2 UHMK1 UNC50 UPF3A UQCC4 USP10 USP12 USP3 USP36 USP39 USP47 USP53 USP7 UTP18 UTP3 UTRN VAMP4 VASH1 VASP VBP1 VCL VDAC3 VEZF1 VGLL4 VMA21 VMA22 VPS13A VPS13C VPS13D VPS26A VPS53 VWA1 WAPL WARS1 WASHC4 WBP11 WBP1L WDFY1 WDR26 WDR3 WDR43 WDR45B WDR48 WDR70 WHR1 WIPF1 WNK1 WWC2 WWC3 WWP1 WWTR1 XAF1 XBP1 XPA XPC XPR1 XRN1 YARS1 YES1 YIF1B YPEL2 YPEL3 YTHDC1 YTHDC2 YTHDF1 YTHDF3 YWHAH ZBED1 ZBTB1 ZBTB16 ZBTB21 ZC3H14 ZC3H18 ZC3HAV1 ZDHHC20 ZDHHC5 ZFC3H1 ZFP36L2 ZFR ZFYVE16 ZMIZ1 ZMPSTE24 ZMYM2 ZMYM4 ZMYM5 ZMYND11 ZNF121 ZNF146 ZNF33A ZNF451 ZNF503 ZNF593 ZNF644 ZNF721 ZNF770 ZNF90 ZNF91 ZNFX1 ZNHIT6 ZRANB2 ZSCAN18 ZYX
